Paper: PMC3913781
Source: Rummagene, which extracts columns of genes from supplementary tables. Genes are given as human symbols even where the study used another organism, and not in the table's order.

Column: pone.0088286.s002.xls-Sheet1-Unnamed_2
Caption: The information of 24 PDZ domains from 18 proteins was shown in **Table S1**  General information for 24 PDZ domains. (XLS)  Click here for additional data file
Genes (18): CASK, DLG5, DVL2, GOPC, HTRA2, LNX2, NHERF1, NHERF2, PARD3B, PARD6A, PICK1, RIMS2, SCRIB, SDCBP, SNTA1, TJP1, USH1C, WHRN
